Paper: PMC3937134
Source: Rummagene, which extracts columns of genes from supplementary tables. Genes are given as human symbols even where the study used another organism, and not in the table's order.

Column: pgen.1004123.s010.xlsx-Sheet1-Unnamed_2
Caption: **Table S4**  Stage 1 TPOAb-positivity and TPOAb level meta-analyses results for GWAS significant SNPs reported in previous GWAS on thyroid related phenotypes.(XLSX)  Click here for additional data file
Genes (44): RARRES1 IGFBP5 SASH1 NKX2-3 FOXE1 NFIA FCRL3 ELK3 SNAPC4 IMMP2L ABO GLIS3 TPO NR3C2 CTLA4 PRDM11 TSHR CAPZB HLA-B HLA-C HACE1 PLAU PDE8B LHX3 INSR FOXA2 MBIP NKX2-1 SNX19 DIO1 RAPGEF5 MAF MTF1 VEGFA NRG1 FGF7 C1QTNF6 SIVA1 SOX9 AADAT VAV3 PDE10A ITPK1 SLAMF6

Column: pgen.1004123.s012.docx-0-Table_S6_Newly_identified_TPOAb_associated_loci_and_the_risk_of_thyroid_cancer
Caption: Supplementary **Table S6**  Newly identified TPOAb associated loci and the risk of thyroid cancer.(DOCX)  Click here for additional data file
Genes (5): KALRN MAGI3 BACH2 ATXN2 TPO
